Source: Rummagene, which extracts columns of genes from supplementary tables. Genes are given as human symbols even where the study used another organism, and not in the table's order.

Genes (41): ARID3B BBC3 BCL2L11 BMF BMPR1B BTG2 CCND1 CDC25A CDC73 CEBPB DICER1 E2F1 E2F3 ERBB2 FADD FOXO3 HK2 IKBKE INPP5D JARID2 KLF4 MTAP PDCD4 PELI1 PPP2CA PTEN RECK SERPINB5 SMO SOCS1 SRSF1 ST18 STIM1 TDG TGFBR2 TIMP3 TP53 TP53INP1 TRA2B VHL ZNF652
Column: DM35-05-451248.nxml--miRNAs
Caption: that is, to act as either tumor suppressor or oncogene [43, 72, 128–130]. In **Table 3**  Targets of oncogenic/tumor suppressor miRNAs and their role in cancer cellsmiR-205ZEB1ZEB2VEGFAPRKCEZEB1, ZEB2miR-27aFOXO1FBXW7miR-27bST14MMP13ZBTB10

Genes (9): FBXW7 FOXO1 MMP13 PRKCE ST14 VEGFA ZBTB10 ZEB1 ZEB2
Column: DM35-05-451248.nxml--miRNA

Paper: PMC3809754
